Paper: PMC8623629
Source: Rummagene, which extracts columns of genes from supplementary tables. Genes are given as human symbols even where the study used another organism, and not in the table's order.

Column: cells-10-03239.nxml--Protein_RP_Names_are_Indicated_According_to
Caption: of functions. An overview of the principal findings in this field is provided in **Table 1**  Overview of the nuclear localization and functions of core components of the translation apparatus (CTAs)RPSARPS2RPS3RPS3ARPS4RPS5RPS6RPS7RPS7ARPS8RPS9RPS10RPS11RPS12RPS13RPS14RPS15RPS15ARPS16RPS17RPS18RPS19RPS20RPS21RPS23RPS24RPS25RPS26RPS27RPS27ARPS28RPS29RPS30RPLP0RPLP1RPLP2RPL3RPL4RPL5RPL6RPL7RPL7ARPL8RPL9RPL10RPL10ARPL11RPL12RPL13RPL13ARPL14RPL15RPL17RPL18RPL18ARPL19RPL21RPL22RPL23RPL23ARPL24RPL26RPL27RPL27ARPL28RPL29RPL30RPL31RPL32RPL34RPL35RPL35ARPL36RPL36ARPL37RPL37ARPL38RPL39RPL41eIF1eIF1AeIF2 (S1–S3 subunits)eIF2AeIF2B (1–5 subunits)eIF3aeIF3beIF3ceIF3deIF3eeIF3feIF3geIF3heIF3ieIF3jeIF3keIF3leIF3meIF4EeIF4AeIF4GeIF4BeIF4HeIF5eIF5BeIF6eEF1AeEF1BβeEF1BγeEF1BδeEF2eIF5AeEFSeceRF1eRF3
Genes (78): FAU, RPL10, RPL10A, RPL11, RPL12, RPL13, RPL13A, RPL14, RPL15, RPL17, RPL18, RPL18A, RPL19, RPL21, RPL22, RPL23, RPL23A, RPL24, RPL26, RPL27, RPL27A, RPL28, RPL29, RPL3, RPL30, RPL31, RPL32, RPL34, RPL35, RPL35A, RPL36, RPL36A, RPL37, RPL37A, RPL38, RPL39, RPL4, RPL41, RPL5, RPL6, RPL7, RPL7A, RPL8, RPL9, RPLP0, RPLP1, RPLP2, RPS10, RPS11, RPS12, RPS13, RPS14, RPS15, RPS15A, RPS16, RPS17, RPS18, RPS19, RPS2, RPS20, RPS21, RPS23, RPS24, RPS25, RPS26, RPS27, RPS27A, RPS28, RPS29, RPS3, RPS3A, RPS4X, RPS5, RPS6, RPS7, RPS8, RPS9, RPSA
